Paper: PMC9800987
Gene lists read by software from the paper's tables and supplementary files (Rummagene). Names were converted to human gene symbols, whatever the organism studied; row order is not kept.

Column: DataSheet1.docx-1-Gene_symbol
Caption: Click here for additional data file
Genes (7): SOD1, GSTK1, RBFOX3, TXNRD3, GLRX2, GSTO1, GPX3

Column: DataSheet1.docx-2-Gene_symbol
Caption: Click here for additional data file
Genes (48): GSTK1, GSTM4, GSTZ1, SLC1A2, MT1M, TXNDC5, GSTO1, TXNRD1, CTNS, SELENOW, ETHE1, NFE2L1, NQO1, PRDX2, NAT8, GSTM1, TXNIP, MT2A, TXNRD3, GPX1, CTH, PRXL2A, MT1A, GSR, PON2, PRXL2B, GSTM3, CYGB, SOD1, GLRX, GCLM, CHAC2, HMOX2, S100A9, GLRX3, SELENOT, GPX3, PXDN, LTC4S, ALOX5AP, GGT7, GLO1, NFE2L2, PTGES, PTGS2, GSS, GLRX2, GSTO2

Column: DataSheet1.docx-4-
Caption: Click here for additional data file
Genes (7): GPX3, GSR, GSTK1, GSTO1, TXNRD3, GLRX2, SOD1

Column: DataSheet1.docx-5-Gene_symbol
Caption: Click here for additional data file
Genes (8): GSTM3, GSTK1, GSTO1, GSTO2, GSTM5, GSTZ1, GSTM4, GSTM1
